Paper: PMC9835248 (part 2 of 2)
Source: Rummagene, which extracts columns of genes from supplementary tables. Genes are given as human symbols even where the study used another organism, and not in the table's order.

Column: 40478_2022_1496_MOESM1_ESM.xlsx-HD-MB_03_SIGNIFICANT_GENES-FeatureName
Genes (1862): AARSD1, ABCA5, ABCE1, ABCF1, ABHD14B, ABL2, ABRAXAS1, ACAA2, ACADVL, ACAP3, ACAT1, ACBD6, ACOT7, ACP1, ACTB, ACTC1, ACTG1, ACTR10, ADAR, ADGRV1, ADH5, ADIPOR1, ADISSP, ADRM1, AEN, AHCY, AHSA1, AIMP1, AIP, AIPL1, AK2, AK4, AK6, AKAP9, AKR1A1, AKR1B1, ALDH2, ALDOA, ALG3, ALKBH7, AMD1, AMZ2, ANAPC11, ANAPC16, ANAPC5, ANKRD11, ANKRD12, ANP32A, ANP32B, ANP32E, ANXA2, AP2M1, AP2S1, AP3S1, AP5M1, APEX1, APH1A, APLP2, APMAP, APP, APRT, AQP1, ARF1, ARF4, ARGLU1, ARHGDIA, ARID1B, ARID4A, ARID4B, ARIH1, ARL2, ARL3, ARL4D, ARL6IP1, ARL6IP4, ARL6IP6, ARLN, ARPC1A, ARPC2, ARPC3, ARPC5, ARPC5L, ARPP19, ASH1L, ASNS, ASPH, ASPSCR1, ASS1, ATF4, ATF6B, ATIC, ATOX1, ATP11C, ATP1A1, ATP1B3, ATP2B1, ATP5F1A, ATP5F1B, ATP5F1C, ATP5F1D, ATP5F1E, ATP5IF1, ATP5MC1, ATP5MC2, ATP5MC3, ATP5ME, ATP5MF, ATP5MG, ATP5MJ, ATP5MK, ATP5PB, ATP5PD, ATP5PF, ATP5PO, ATP6AP2, ATP6V0A1, ATP6V0B, ATP6V1E1, ATP6V1F, ATP6V1G1, ATRAID, ATRX, ATXN10, ATXN2, ATXN2L, AUP1, AURKAIP1, AURKB, AUTS2, B2M, B3GAT2, B3GAT3, B4GALT3, BAG1, BAIAP2, BANF1, BASP1, BAX, BAZ2B, BBC3, BBLN, BCAP31, BCAT1, BCCIP, BCL7B, BCLAF1, BEX3, BFAR, BIRC5, BIRC6, BLMH, BLOC1S1, BLVRA, BNIP3, BOLA3, BOP1, BPTF, BRD2, BRI3, BRIX1, BRK1, BRWD1, BSG, BTF3, BTF3L4, BTG1, BTG2, BTG3, BUB3, BUD23, BUD31, BYSL, BZW1, BZW2, C11orf58, C12orf57, C12orf75, C15orf61, C19orf53, C1QBP, C1orf35, C8orf33, CA12, CA14, CA4, CACYBP, CALD1, CALM1, CALM2, CALM3, CALR, CALU, CAMLG, CAMTA1, CAND1, CANX, CAPZA2, CAPZB, CARHSP1, CBR4, CBX1, CBX3, CBX5, CCDC12, CCDC124, CCDC14, CCDC144A, CCDC181, CCDC25, CCDC34, CCDC59, CCDC85B, CCDC86, CCDC88A, CCNA2, CCNB1, CCNB1IP1, CCNB2, CCNC, CCND2, CCND3, CCNG1, CCNI, CCNL1, CCNL2, CCNQ, CCT2, CCT3, CCT4, CCT5, CCT6A, CCT7, CCT8, CD151, CD320, CD44, CD47, CD55, CD63, CDC123, CDC20, CDC37, CDC42EP3, CDCA3, CDCA5, CDCA7, CDH15, CDK1, CDK10, CDK12, CDK13, CDK4, CDKAL1, CDKN1A, CDKN3, CDT1, CEBPZ, CEBPZOS, CELF1, CENPF, CENPV, CENPW, CENPX, CEP83, CFAP20, CFL1, CHCHD10, CHCHD2, CHCHD3, CHCHD6, CHD9, CHLSN, CHMP2A, CHMP4A, CHMP5, CHTOP, CIAO2B, CIRBP, CISD1, CKB, CKS1B, CKS2, CLIC1, CLNS1A, CLPP, CLSTN1, CLTA, CMBL, CMPK1, CMSS1, CNBP, CNIH1, CNIH4, CNN3, CNOT7, CNPY2, COA1, COA4, COA6, COL16A1, COL27A1, COMMD3, COMMD6, COMT, COPE, COPRS, COPS2, COPS6, COPS8, COPS9, COPZ1, COQ8A, COTL1, COX14, COX17, COX20, COX4I1, COX5A, COX5B, COX6A1, COX6B1, COX6C, COX7A2, COX7A2L, COX7B, COX7C, COX8A, COXFA4, CPNE1, CPNE7, CRLS1, CRTAP, CRYAB, CS, CSDE1, CSKMT, CSNK1A1, CSNK1D, CSNK2A1, CSNK2B, CSRP2, CST3, CSTB, CTNNAL1, CUEDC2, CUTA, CYB5B, CYC1, CYCS, CYP1B1, DAAM1, DAD1, DAP3, DARS1, DBI, DCAF13, DCLRE1C, DCTN2, DCTN3, DCTPP1, DCXR, DDB1, DDB2, DDIT3, DDIT4, DDOST, DDX1, DDX17, DDX18, DDX21, DDX24, DDX39A, DDX46, DDX5, DDX50, DDX54, DEGS1, DEK, DGUOK, DHDDS, DHRS7, DHX15, DHX36, DHX57, DKC1, DMAC1, DNAJA1, DNAJA3, DNAJB6, DNAJB9, DNAJC15, DNAJC2, DNAJC4, DNAJC7, DNAJC8, DNAJC9, DNASE1, DNPEP, DNPH1, DPH5, DPP7, DPY30, DRAM2, DRG1, DST, DSTN, DTD1, DTYMK, DUSP14, DUSP2, DUT, DYNLL1, DYNLRB1, DYNLT1, DYRK4, EBNA1BP2, EBP, EBPL, ECH1, ECHS1, ECI1, EDF1, EEF1A1, EEF1B2, EEF1D, EEF1E1, EEF2, EFCAB10, EFNA5, EI24, EID1, EIF1, EIF1AX, EIF1AY, EIF1B, EIF2A, EIF2D, EIF2S2, EIF2S3, EIF3A, EIF3B, EIF3D, EIF3E, EIF3F, EIF3G, EIF3H, EIF3I, EIF3J, EIF3K, EIF3L, EIF3M, EIF4A1, EIF4A2, EIF4A3, EIF4B, EIF4E, EIF4E2, EIF4EBP1, EIF4G1, EIF4G2, EIF4H, EIF5, EIF5B, EIF6, ELAVL1, ELOB, ELOC, ELP2, EMC10, EMC4, EMC9, EML4, EMP2, ENAH, ENO1, ENO2, ENO3, ENOPH1, ENSA, ENTPD6, ENY2, EPC1, EPRS1, ERGIC3, ERH, ERP29, ESD, ESF1, ETFA, ETFB, EWSR1, EXOC5, EXOC7, EXOSC5, EXOSC7, EXOSC8, EZR, FAAP20, FABP5, FADS1, FAM133B, FAM13A, FAM161A, FAM162A, FAM174C, FAM184B, FAM216A, FAM89A, FARSB, FASTKD4, FAU, FBL, FBLN1, FBXO17, FDPS, FDXR, FEN1, FEZ2, FH, FHIT, FHL1, FHL2, FIBP, FIS1, FKBP11, FKBP1A, FKBP2, FKBP3, FKBP4, FKBP8, FLNA, FLOT1, FNBP4, FNIP1, FOXO3, FOXP1, FSCN1, FSD1L, FTH1, FTL, FUNDC2, FUS, FXR1, GAA, GABARAPL2, GADD45A, GADD45GIP1, GAL, GALK1, GAMT, GAPDH, GCSH, GDF15, GDI2, GET1, GGA1, GGCT, GGH, GGNBP2, GHITM, GINS2, GLCE, GLG1, GLO1, GLRX3, GLRX5, GLUL, GMNN, GNAS, GNB2, GNB3, GNB5, GNG11, GNG5, GNGT1, GNL2, GNL3, GOLGA4, GOLGA8A, GOLGA8B, GORASP2, GOT2, GPATCH2, GPATCH4, GPATCH8, GPBP1, GPC6, GPI, GPM6B, GPX4, GRHPR, GRINA, GRPEL1, GRSF1, GSE1, GSPT1, GSTA4, GSTO1, GSTP1, GTF2A2, GTF2F2, GTF2H5, GTF2I, GTF3A, GTF3C6, GTPBP4, GUCA1A, GUK1, H1-10, H1-2, H2AC25, H2AZ1, H2AZ2, H3-3A, H3-3B, H4C3, HACD3, HADH, HADHA, HADHB, HAUS1, HAX1, HDAC2, HDDC2, HDGF, HDGFL3, HDHD5, HEATR1, HECTD1, HERPUD1, HES6, HGS, HIGD2A, HINT1, HLA-A, HLA-C, HM13, HMGA1, HMGB1, HMGB2, HMGB3, HMGN1, HMGN2, HMGN3, HMGN5, HMGXB4, HNRNPA0, HNRNPA1, HNRNPA2B1, HNRNPA3, HNRNPAB, HNRNPC, HNRNPD, HNRNPDL, HNRNPF, HNRNPH1, HNRNPH3, HNRNPK, HNRNPM, HNRNPR, HNRNPU, HOOK2, HPRT1, HSBP1, HSD17B10, HSD17B11, HSD17B12, HSF1, HSP90AA1, HSP90AB1, HSP90B1, HSPA5, HSPA8, HSPA9, HSPB1, HSPD1, HSPE1, IAH1, IARS1, ID1, ID3, IDH2, IDH3B, IER2, IER3IP1, IFRD1, IGBP1, IGF2BP2, IGSF21, IK, IL32, ILF2, ILF3, IMMT, IMP3, IMP4, IMPDH1, IMPDH2, IMPG2, INTS6, IPO5, IPO7, IPO9, ISCU, ISOC2, ITFG2, ITGB3BP, ITM2B, ITPA, JAGN1, JMJD1C, JPT1, JSRP1, JTB, JUN, JUNB, KANSL1, KARS1, KAT2A, KCNK12, KDELR1, KDELR2, KHDC4, KHDRBS1, KIAA0319L, KIAA0586, KIF19, KIF1B, KIF21A, KIF5B, KLF6, KLHL41, KMT2E, KNOP1, KNSTRN, KPNA2, KPNB1, KREMEN2, KRT10, KTN1, KXD1, LAGE3, LAMB1, LAMP1, LAMTOR1, LAMTOR4, LAMTOR5, LAP3, LAPTM4A, LAPTM4B, LARP1, LARP7, LARS1, LCORL, LDHA, LDHB, LETMD1, LGMN, LMAN1, LMNA, LONP2, LOXL1, LRPAP1, LRPPRC, LSM2, LSM3, LSM4, LSM5, LSM6, LSM7, LSM8, LTA4H, LTAP1, LTBP4, LUC7L3, LY6E, LYAR, LYPD2, LYPLA1, LYRM1, LYRM4, MACF1, MACROD1, MACROH2A1, MAD2L1, MAGED2, MAGOH, MAGOHB, MAP1B, MAP1LC3B, MAP4, MAPK1IP1L, MAPRE1, MARCKS, MARCKSL1, MAT2A, MAZ, MCM3, MCM7, MCRIP2, MCTS1, MDH1, MDH2, MDM2, MDM4, MED13L, MED19, MED6, METAP2, METTL15, METTL23, METTL26, METTL5, METTL9, MFAP4, MFF, MGST1, MGST3, MICOS10, MICOS13, MIF, MKI67, MLF2, MLST8, MMAB, MMADHC, MMP2, MND1, MOB4, MORF4L1, MORF4L2, MPC2, MPHOSPH10, MPLKIP, MPST, MRFAP1, MRPL10, MRPL11, MRPL12, MRPL14, MRPL15, MRPL16, MRPL17, MRPL18, MRPL20, MRPL21, MRPL22, MRPL23, MRPL24, MRPL27, MRPL28, MRPL3, MRPL32, MRPL33, MRPL36, MRPL37, MRPL4, MRPL40, MRPL41, MRPL42, MRPL43, MRPL45, MRPL50, MRPL51, MRPL52, MRPL55, MRPL57, MRPL9, MRPS10, MRPS12, MRPS15, MRPS16, MRPS18B, MRPS18C, MRPS2, MRPS21, MRPS23, MRPS26, MRPS33, MRPS34, MRPS35, MRPS5, MRPS6, MRPS7, MRPS9, MRTO4, MSI2, MSRB2, MT-ATP6, MT-CO1, MT-CO2, MT-CO3, MT-CYB, MT-ND1, MT-ND2, MT-ND3, MT-ND4, MT-ND4L, MT-ND5, MT-ND6, MT1X, MT2A, MT3, MTCH1, MTCH2, MTDH, MTF2, MTHFD2, MTX2, MVP, MXRA5, MYC, MYDGF, MYG1, MYL1, MYL11, MYL12A, MYL12B, MYL4, MYL6, MYL6B, MYOD1, MZT1, MZT2A, MZT2B, N4BP2L2, NAA10, NAA15, NAA20, NAA25, NACA, NAP1L1, NAP1L4, NARS1, NASP, NAT9, NAXE, NBDY, NBEAL1, NCBP2, NCBP2AS2, NCKAP5, NDFIP1, NDN, NDRG1, NDUFA1, NDUFA10, NDUFA11, NDUFA12, NDUFA13, NDUFA2, NDUFA5, NDUFA6, NDUFA8, NDUFA9, NDUFAB1, NDUFAF2, NDUFAF3, NDUFAF4, NDUFAF8, NDUFB1, NDUFB10, NDUFB11, NDUFB2, NDUFB3, NDUFB4, NDUFB5, NDUFB6, NDUFB7, NDUFB8, NDUFB9, NDUFC1, NDUFC2, NDUFS2, NDUFS3, NDUFS4, NDUFS5, NDUFS6, NDUFS7, NDUFS8, NDUFV1, NDUFV2, NDUFV3, NEB, NEDD8, NELFCD, NELFE, NEMF, NENF, NETO2, NEUROD1, NF1, NFASC, NFE2L2, NFIB, NFKBIA, NGDN, NHERF1, NHP2, NIFK, NIP7, NIPSNAP2, NKTR, NKX2-5, NME1, NME4, NME7, NOB1, NOC2L, NOC3L, NOL11, NOL7, NOL8, NOLC1, NONO, NOP10, NOP16, NOP53, NOP56, NOP58, NOPCHAP1, NPC2, NPDC1, NPEPPS, NPM1, NPM3, NPW, NR3C1, NRBP1, NREP, NRL, NRN1, NRP2, NSA2, NSFL1C, NSMCE1, NSRP1, NT5C, NT5C3B, NTM, NTPCR, NUCKS1, NUCLEOLIN, NUDC, NUDCD2, NUDT1, NUDT15, NUDT4, NUDT5, NUF2, NUP107, NUSAP1, NUTF2, NXT1, OARD1, OAZ1, OAZ2, OCIAD1, OCIAD2, ODC1, OLA1, ORC6, ORMDL1, OS9, OST4, OSTC, OTUB1, OTX2, OXA1L, OXLD1, P4HB, PA2G4, PABPC1, PABPC4, PAICS, PAIP2, PAK1IP1, PAPSS1, PARK7, PARP1, PBDC1, PBK, PCBD1, PCBP1, PCBP2, PCBP4, PCLAF, PCMT1, PCNA, PCNP, PCNX4, PCOLCE2, PDAP1, PDCD2, PDCD5, PDCD6, PDE6A, PDHA1, PDIA3, PDIA4, PDIA6, PDK1, PDLIM1, PDLIM3, PEBP1, PERP, PES1, PFDN2, PFDN4, PFDN5, PFDN6, PFKM, PFN1, PFN2, PGAM1, PGD, PGK1, PGLS, PGRMC1, PHB1, PHB2, PHF14, PHF20, PHGDH, PHIP, PHLDA3, PHPT1, PIAS2, PIEZO1, PIGP, PIN1, PKM, PKN2, PLAAT1, PLCG2, PLEKHA5, PLEKHJ1, PLK1, PLP2, PLTP, PMAIP1, PMF1, PMPCA, PMPCB, PNISR, PNKD, PNN, PNO1, PNRC1, PNRC2, PODXL2, POGZ, POLD2, POLDIP2, POLE3, POLE4, POLR1D, POLR1G, POLR2B, POLR2C, POLR2E, POLR2F, POLR2G, POLR2H, POLR2I, POLR2J, POLR2J3, POLR2K, POLR2L, POLR3K, POMGNT2, POMP, POP7, PPA1, PPA2, PPDPF, PPHLN1, PPIA, PPIB, PPIF, PPIG, PPM1G, PPP1CA, PPP1CB, PPP1CC, PPP1R14A, PPP1R14B, PPP2CA, PPP2R1A, PPP2R2B, PPP4C, PQBP1, PRCC, PRDX1, PRDX2, PRDX3, PRDX4, PRDX5, PRDX6, PRELID1, PRH1, PRKAR1A, PRKCSH, PRKD3, PRKDC, PRMT1, PRNP, PROCR, PRP4K, PRPF31, PRPF38B, PRPF40A, PRPS1, PRR13, PRRC2A, PRRC2B, PRRC2C, PRXL2A, PSAP, PSAT1, PSIP1, PSMA1, PSMA2, PSMA3, PSMA4, PSMA5, PSMA7, PSMB1, PSMB2, PSMB3, PSMB4, PSMB5, PSMB6, PSMB7, PSMC1, PSMC3, PSMC5, PSMC6, PSMD1, PSMD12, PSMD14, PSMD3, PSMD4, PSMD7, PSMD8, PSME1, PSME2, PSMG1, PSMG2, PSMG3, PTCD3, PTCHD1, PTGES3, PTMA, PTMS, PTPN4, PTRHD1, PTTG1, PUM3, PUS1, PUS7L, PWP1, PXMP2, PYCR1, PYURF, QPRT, QTRT1, RAB11A, RAB13, RAB1A, RAB4A, RAB5C, RAB5IF, RAB7A, RABAC1, RABGGTB, RAC1, RAC3, RACK1, RAD21, RAD23A, RAD51C, RALA, RALBP1, RALGPS2, RALY, RAN, RANBP1, RANBP17, RBBP4, RBBP6, RBBP7, RBM17, RBM25, RBM26, RBM3, RBM39, RBM4, RBM47, RBM6, RBM8A, RBMX, RBMX2, RBP3, RBPJ, RBX1, RCN1, RCN2, RD3, RDX, REEP5, REV3L, REXO2, RFC1, RGS10, RGS16, RHBDF2, RHEB, RHOA, RHOB, RHOBTB3, RHOT2, RIF1, RMND1, RNASEH2B, RNF126, RNF5, RNF7, RNH1, RNMT, RNPEP, RNPS1, RO60, ROCK1, ROMO1, RORA, RP1, RPA3, RPAIN, RPF2, RPL10, RPL10A, RPL11, RPL12, RPL13, RPL13A, RPL14, RPL15, RPL17, RPL18, RPL18A, RPL19, RPL21, RPL22, RPL22L1, RPL23, RPL23A, RPL24, RPL26, RPL26L1, RPL27, RPL27A, RPL28, RPL29, RPL3, RPL30, RPL31, RPL32, RPL34, RPL35, RPL35A, RPL36, RPL36A, RPL36AL, RPL37, RPL37A, RPL38, RPL39, RPL39L, RPL4, RPL41, RPL5, RPL6, RPL7, RPL7A, RPL7L1, RPL8, RPL9, RPLP0, RPLP1, RPLP2, RPN2, RPRML, RPS10, RPS11, RPS12, RPS13, RPS14, RPS15, RPS15A, RPS16, RPS17, RPS18, RPS19, RPS19BP1, RPS2, RPS20, RPS21, RPS23, RPS24, RPS25, RPS26, RPS27, RPS27A, RPS27L, RPS28, RPS29, RPS3, RPS3A, RPS4X, RPS4Y1, RPS5, RPS6, RPS7, RPS8, RPS9, RPSA, RRP1, RRP15, RRS1, RSBN1L, RSL1D1, RSL24D1, RSRC2, RTF1, RTF2, RTL8A, RTN3, RTN4, RTRAF, RUVBL1, RUVBL2, RWDD1, S100A1, S100A13, S100A16, SAC3D1, SAG, SAP18, SAR1A, SARAF, SAT2, SBDS, SBNO1, SCAF11, SCAF4, SCAND1, SCAPER, SCARB2, SCCPDH, SCNM1, SCOC, SDC2, SDCBP, SDCCAG8, SDHAF3, SDHB, SDHC, SEC11A, SEC11C, SEC31A, SEC61B, SEC61G, SEC62, SEC63, SECISBP2, SELENOF, SELENOH, SELENOK, SELENOS, SELENOW, SEM1, SENP6, SERBP1, SERF2, SERP1, SERPINF1, SET, SETD5, SF1, SF3B1, SF3B2, SF3B5, SF3B6, SFPQ, SFT2D1, SFXN1, SGCA, SGTA, SH3BGRL, SH3BGRL3, SHMT2, SINHCAF, SIVA1, SKA2, SKP1, SLBP, SLC16A1, SLC16A3, SLC1A2, SLC1A7, SLC25A22, SLC25A3, SLC25A33, SLC25A37, SLC25A38, SLC25A39, SLC25A4, SLC25A5, SLC25A6, SLC29A4, SLC38A1, SLC38A5, SLC3A2, SLC4A2, SLC75A1, SLIRP, SLTM, SMARCA4, SMARCB1, SMC2, SMC3, SMC4, SMCHD1, SMDT1, SMIM20, SMIM26, SMIM30, SMIM7, SMS, SND1, SNF8, SNRNP200, SNRNP70, SNRPA, SNRPA1, SNRPB, SNRPB2, SNRPC, SNRPD1, SNRPD2, SNRPD3, SNRPE, SNRPF, SNRPG, SNRPN, SNU13, SNW1, SNX3, SOD1, SON, SOWAHC, SOX4, SOX6, SPATS2L, SPCS1, SPCS2, SPG21, SPG7, SPTAN1, SPTBN1, SPTSSA, SQLE, SREK1, SRGAP3, SRI, SRM, SRP14, SRP19, SRP72, SRP9, SRPK1, SRRM1, SRRM2, SRSF1, SRSF10, SRSF11, SRSF2, SRSF3, SRSF4, SRSF5, SRSF6, SRSF7, SRSF9, SSB, SSBP1, SSNA1, SSR1, SSR2, SSR3, SSR4, SSRP1, SSTR2, SSU72, ST13, STARD7, STIP1, STK25, STK4, STMN1, STMP1, STOML2, STRAP, STUB1, STX3, SUB1, SUCLG1, SUMO1, SUMO2, SUMO3, SUPT16H, SVBP, SYF2, SYNC, SYNCRIP, SYNGR1, SYP, SYT1, TAF1D, TAF7, TALDO1, TARBP1, TATDN1, TAX1BP1, TBCA, TBCB, TBCD, TCEA1, TCEA3, TCF25, TCP1, TDG, TECR, TERF2IP, TFAM, TFG, TFPI2, TGS1, THBS4, THOC2, THOC7, THRAP3, TIAL1, TIMCC, TIMM13, TIMM17A, TIMM17B, TIMM44, TIMM50, TIMM9, TIMP1, TK1, TKT, TLCD3B, TLE4, TMA7, TMBIM6, TMCO1, TMED2, TMED3, TMED4, TMED9, TMEM106C, TMEM11, TMEM123, TMEM147, TMEM14B, TMEM14C, TMEM160, TMEM165, TMEM18, TMEM205, TMEM208, TMEM219, TMEM230, TMEM258, TMEM260, TMEM33, TMEM38B, TMEM59, TMEM9, TMEM97, TMSB10, TMSB4X, TMX2, TNNC2, TNNI1, TNNT2, TOB2, TOMM20, TOMM22, TOMM40, TOMM7, TOP1, TOP2A, TPD52, TPGS2, TPI1, TPM1, TPM2, TPM3, TPR, TPRKB, TPT1, TPX2, TRA2B, TRAF4, TRAP1, TRAPPC6A, TRIAP1, TRIM44, TRIR, TRMT1, TRMT10C, TRMT11, TRMT112, TRMT13, TSC22D1, TSG101, TSPAN3, TSPAN4, TSPAN7, TSPO, TSR1, TTC14, TTC19, TTC3, TTF1, TTN, TUBA1A, TUBA1B, TUBA4A, TUBB, TUBB4B, TUFM, TXN, TXN2, TXNDC17, TXNIP, TXNL1, TXNL4A, TYMS, U2SURP, UBA2, UBA52, UBAP2, UBB, UBC, UBE2C, UBE2D2, UBE2D3, UBE2E3, UBE2G2, UBE2I, UBE2L3, UBE2N, UBE2S, UBE2T, UBE2V2, UBE3A, UBL5, UBXN1, UBXN4, UCHL1, UFC1, UGP2, UNC119, UNG, UQCC2, UQCC3, UQCC6, UQCR10, UQCR11, UQCRB, UQCRC1, UQCRC2, UQCRFS1, UQCRH, UQCRQ, UROS, USP1, USP15, USP16, USP18, USP22, USP32, USP34, USP8, UXT, VAMP2, VAPA, VARS1, VBP1, VCL, VCP, VDAC1, VDAC2, VDAC3, VIM, VKORC1, VMP1, VPS28, VPS29, VPS51, VRK1, WAC, WBP11, WBP2, WDR43, WDR45B, WDR74, WSB1, WTAP, XBP1, XRCC5, XRCC6, XRN2, YBX1, YBX3, YIF1A, YIPF4, YME1L1, YTHDF2, YWHAB, YWHAE, YWHAH, YWHAQ, YWHAZ, YY1, ZC3H15, ZCRB1, ZFAND1, ZFAND5, ZFAND6, ZFAT, ZMYM2, ZNF207, ZNF292, ZNF511, ZNF518A, ZNF581, ZNF593, ZNF638, ZNF644, ZNF692, ZNF706, ZNF75A, ZNG1A, ZNHIT1, ZNHIT3, ZRANB2, ZWINT
